Paper: PMC9681887
Source: Rummagene, which extracts columns of genes from supplementary tables. Genes are given as human symbols even where the study used another organism, and not in the table's order.

Column: 41467_2022_34993_MOESM4_ESM.xlsx-Fig_4-Fig_4a
Genes (18): CHUK, OTULIN, MLKL, RNF31, TBK1, TAB1, TNF, TRAF2, TAB2, CASP8, IKBKB, RIPK3, SHARPIN, TNFAIP3, CYLD, RIPK1, CASP3, TRADD
